Source: Rummagene, which extracts columns of genes from supplementary tables. Genes are given as human symbols even where the study used another organism, and not in the table's order.

Genes (1242): PTPRM, RUNX1, IRX6, NR1D1, COX10, XPOT, PSMC2, DAXX, TXNL1, PRPS2, PEX6, BARX2, UBC, NR3C1, RPL37, EXOSC9, PTPRA, WWOX, TSNARE1, SMARCA5, PDXDC1, USP9X, PODXL, MAP2K6, WARS2, ATRN, RPS6KA4, HSBP1L1, SNX6, EXOC6, HOXA11, FOXE1, PHC3, CDC23, POM121C, RPS3, RELA, PARP2, ARHGAP23, PAX9, RPL6, PLXNB2, FBXL15, EGLN1, NCOR1, DHX36, RPL8, ARID3B, MRPS27, SOX15, YARS1, ARL2BP, HSP90AA1, NUP188, RPL15, DUSP11, ATP6V1G1, SERF2, PSME1, DHX30, DDX5, MRPS30, XPC, MEX3B, SERP1, RPS24, HOXC4, MED1, RPS6KA1, BTRC, BEX4, PSMC3, UBXN8, PSMC1, PSMD11, TPRA1, NUP107, FBXO11, MRPL3, NUP205, LARP6, ID1, TARS1, BASP1, XBP1, RPSA, ARHGEF16, ATR, DCTN5, PARVA, UBE2D1, MRPS18C, CBX3, CLOCK, ARFGEF1, ARMC10, PARG, NUP155, YARS2, RBX1, DIXDC1, RPA3, PSMB7, LARS1, ACD, RPL41, CFLAR, FBXO41, RPS8, ARHGEF5, TXNRD2, ARFIP1, APOA1, RPL7A, USP1, RPS11, MXD4, LYAR, TARS2, FUNDC1, ARPP19, MARVELD1, NRXN2, GPX8, CARHSP1, CREB3, RAE1, RPL36, STAT3, UBE2D2, MRPS21, MBTPS1, GAR1, HEATR1, ANAPC5, EXD2, ARCN1, ARL6IP6, MUL1, PSMD3, ARHGEF4, CTXN1, UBE2D3, RPS16, P2RX4, BACH1, HSF1, GSR, PEX10, RPL10A, ATP6V1C1, MRPL33, ATF3, EXOSC8, FOXB1, MRPL37, FXR1, USP14, RFXANK, RPS13, PDIA6, RPL23A, STARD7, FBXW11, FBXO3, DDX60, PPARA, ATXN7L3B, RPL39L, AKT3, SCARB2, XRCC3, FXYD5, SEC13, CEBPG, SIN3B, HMX1, RPL37A, RPS19, ARL5B, SNX5, SUOX, MRPS2, OXNAD1, FOXM1, DYNLRB1, ARHGAP39, CAMK2D, RPL11, MOXD1, RRAGD, FARS2, RPS27, ART5, DDX6, DUSP1, CHAC1, TXNL4A, STXBP6, MRPS34, PEX2, GLRX5, SKP1, PEX12, SOX11, ARFGAP1, XPR1, TBL1XR1, XPO1, PPARD, HSP90B1, FOSL2, SP1, H1-10, NPLOC4, MED12L, LPAR2, PXDN, PRKAR1B, PSMC5, TUBB2B, CABIN1, RPL9, MRPL46, AXIN2, HOXB2, CCNA2, DHX40, HSPH1, GABARAPL2, ATXN2L, MRPL32, CYBA, SMARCD3, MRPS33, TXN, FAR1, GCAT, DHX34, VCP, RPS14, LARP1B, ODAD2, RPL4, MRPL4, PBX1, NPTXR, ARL15, RPL28, FBXO28, ITFG2, RPL14, MRPL43, CUX1, VEGFB, ARHGAP44, TUBB, PAX6, ATXN7L3, PDGFA, ETS2, SIX1, SNX1, CRTC3, RPL19, RPL35A, FBXO32, LCAT, PARP9, MAX, HYOU1, ACOX3, HPGD, PRDX6, ST13, RORA, PARK7, HOXA7, HLA-DRB1, CAPZA2, SARNP, SSX2IP, PPOX, DDX56, RPS27L, EXT2, MED10, SFXN1, CARS2, PSMA3, ARL3, HM13, COX5B, NARS1, SOX4, MRPL42, MED14, RNF217, SNX7, SNX11, BAG4, STIP1, LHX2, RPL12, NPRL2, MRPL14, XRCC2, PSMD5, RPS26, UBE2E1, DDX41, PSMB5, XPNPEP3, TLN1, HEATR5B, HSPA5, RALB, XPNPEP1, COX6C, PRKAA2, MRPS16, DDX24, HMGA2, PSMD6, MRPS28, LOXL3, MEGF9, UBXN6, PIGX, PRDX4, MAPK13, DDX27, STX18, AKT2, CREBBP, RPGR, ATF4, EID1, HSPA8, DDX52, DYNLT4, DCTN4, CHD9, DDX51, NUDT22, PRKAR2A, MLXIP, CALB2, DYNLL2, DDX1, PSMC6, MED19, RPL27A, FARP2, NUP133, NUP50, ANAPC2, FBXL17, PSMA7, ARL8A, FKBP4, AAAS, DARS2, UBXN4, POT1, ARHGEF7, XRRA1, RNF216, LASP1, UBE2C, TUBA1C, EP400, ADAR, RPS20, HDGF, RBBP4, MRPL48, RPS5, HSPA4, FOXRED1, RARS1, DCTN2, TMX3, ARL6IP5, NOX5, DNAJC2, CITED2, EPHB2, ARHGAP35, ARID1A, UBXN1, USP11, MRPS5, ANXA5, PSME4, NCOA1, NUP98, UBXN7, QSOX2, ARMCX3, ARL16, ARMC8, ARL10, SMARCAD1, CARD9, SOD1, XTBD1, SART1, GCLC, CSNK2A2, MRPS26, XRCC1, WDR59, NARF, DCP2, CUL3, ARHGAP5, DIS3L, MRPL19, DNAJC21, MAFK, WFS1, TMSB4X, ATMIN, FXR2, SYVN1, ITPR1, LAMTOR2, FOXO3, MRPL36, GART, MLX, MRPL15, FKBP5, ANXA4, FDX1, MAP1LC3B, DYNC1I1, LARP1, FBXO38, STARD3, TP53BP2, BCL2L13, BLVRB, MAPKAPK2, TMED10, JUN, RPL27, RPS28, FBXL2, STX12, AP1AR, SNX33, IL6ST, RRAGA, MRPS11, MRPL9, MRPS15, SNX24, ARHGEF38, IARS2, MEGF8, CUL1, TFDP1, RNF207, PITX1, NCOR2, DNAJA1, ZYX, SARM1, MDM4, COX11, FOSB, CXXC1, EDARADD, TARS3, CTDSP2, NUP37, PLXDC2, PSME2, GSK3A, TP53BP1, BAG5, MXI1, ARID5A, FBXW7, DDX54, DIS3, AXIN1, ACAT1, PSMD13, WARS1, BCAT2, NXN, MED17, RPS6KA3, PSMD7, ARAP1, MBTPS2, URB1, CDKN2B, ARSG, XPO4, DUSP14, RPL18A, MRPL55, ARHGAP17, ARL8B, ASXL1, TSPYL2, KEAP1, CDK20, ARRDC4, SMARCD1, SNX30, RPL26L1, TIPARP, SIN3A, ATP6V0E2, NOTCH1, NID1, BRIX1, MED13, COX17, PSMB4, ANXA6, GPX4, ALOX12B, PEX14, TBX1, WTIP, UBE2S, FOXA1, FBXO44, ARL4C, ARHGAP22, SNX4, ADD1, SART3, EXOSC2, CANX, ARHGAP11A, CAPZA1, GSK3B, DUSP10, FOXO4, BAG3, RBMX, SMARCD2, TARBP2, RPS12, TFDP2, RXRA, DYNC1H1, COX7A2, TPRKB, YWHAE, GSTP1, MRPS35, MRPL40, UBB, HAX1, PSMD12, SNX32, PPP1R15A, RPL38, MSX2, STX8, SSR1, SNX19, MAPK12, COX4I1, STX11, P4HB, DNAJB6, FBXO9, MRPS23, SNX22, MAPK7, TNRC6B, RUNX2, EPHX1, PSMB1, ARV1, ARHGAP27, HEATR6, RPS29, ANXA2, EHMT2, HSPA14, MRPL17, CXXC5, FBXW4, G6PD, DYNC1I2, CDKN1A, ZXDC, RBMX2, TNRC6A, DTX3, MRPL52, DDX46, AARS2, MAP4K4, DHX9, RPL29, NFX1, CDK4, PDXK, E2F3, ARHGEF37, XRCC6, EXOC7, PSMC4, EIF1AX, MARK1, IL6R, ANXA3, RNF24, MAGIX, ATRX, RB1, APEX2, CARD11, STX3, CBX7, ARFIP2, RBBP7, ARF6, MRPS14, NUDT21, SOX5, RPL7L1, MRPS7, PAXIP1, PHC1, JARID2, NUP210, HERPUD1, YME1L1, MXD3, FOXRED2, PRKAR1A, GLRX3, ARMC9, ATP6V1F, KHSRP, EDEM1, MRPL49, MAP2K7, CBX6, XPO7, RPLP0, EXOSC1, TUBB6, RNF26, USP10, PGRMC2, CUL2, SHOX2, DCTN6, HDAC3, ARRB2, ARF1, FBXW2, PRELID1, CDK2AP1, MRPS25, ACOX1, ATRIP, ARHGAP20, ATP6V1B2, DEXI, ARMC6, MRPL51, MDM2, COX7A2L, TXN2, SOX21, MRPS18B, SZT2, FOSL1, HSP90AB1, RPS15A, HEXIM2, TAX1BP3, RARS2, TP53INP1, PHAX, RPL23, SAR1B, ARL4D, MRPS12, AARS1, DYNC1LI2, NKX2-5, NUP153, PGD, PARP12, DHX38, COX7C, PTPRS, RPS25, BEX1, RPA1, ARL1, RPS21, TERF1, CXorf38, GPX3, SMARCC1, MAPK8IP2, ARG2, RPS3A, RPA2, ME1, INHBB, NXF1, BLVRA, PSMD4, RNF20, PRKAR2B, FOXP4, EP300, SMARCA2, PANX1, REXO4, IARS1, RHEBL1, PEX26, DNAJB14, DCTPP1, MXRA7, SHARPIN, RPL32, MRPL21, TXNDC17, JUND, EED, NPAS2, DHX16, ARHGAP8, EXOSC6, PKNOX1, GXYLT1, EXOSC4, PARP3, GRB10, MAP2K4, RPS19BP1, RPL39, STXBP5, TUBA1B, CX3CL1, MRPL18, PSMD14, NUDT2, IGFBP7, HHEX, FOXJ2, FBXW9, RUNDC1, STX2, CBX5, PCYOX1, AKT1, ARID2, DYNC1LI1, RAI1, SAR1A, FOXP3, MED15, DCXR, LARP4, TPR, COX5A, EXOSC10, CRTC1, RPS2, PARP1, SCARB1, TP53I3, ARPC2, HOXB3, CALR, RPTOR, UBN1, MAPK1, CDKN2D, PRDX3, EXOC3, ATF6, EPHX2, FBXO10, TALDO1, ATP6V1E1, MED11, ARRB1, DDX11, MYCBP2, TUBB2A, ACOXL, BFAR, RPL30, ARMC7, DDX19A, RPL5, CDK2AP2, SMARCB1, EIF2AK1, NUP93, PEX16, XPO5, RPL3, MED13L, TARBP1, CARD10, SEC31A, LOXL1, PBX3, RNF208, DHX15, CHID1, ATF2, TPX2, ACTR10, DHX58, ANAPC11, TOX4, DTX2, DDX55, TXNDC15, SUZ12, SLC46A1, EIF2AK4, TXNRD1, MIOS, UBOX5, REXO2, LBX2, NUP214, NXT2, KLHDC3, DNAJA2, SQSTM1, LMNA, PSMB2, FBXO25, RNF214, CAMK2B, OBI1, TERF2IP, CARM1, MTX3, ANAPC4, EXOG, SCO1, VEGFC, FBXO46, RPL24, MRPS10, LARP4B, MCAT, HDAC6, GPX1, ARIH2, SMNDC1, IFNAR1, RALBP1, NCOA2, EME1, ZFHX2, ATP6V1C2, MED18, RPLP2, STOML2, FBXL18, CCNE1, MAPK8, MRPL11, FZR1, RPS6KL1, HMOX2, EXT1, DUSP16, CDKN2A, CCNE2, BCL2L1, PLXNB1, DHX8, TPRN, SFXN4, BCL2L12, HEATR3, SNX12, RPS6, EXOC5, RPS9, FNIP2, TAX1BP1, NFYA, GGCX, SNX9, XYLB, MAPK14, SRPRB, APEX1, COX6B1, MRPL39, SNX17, ZHX3, ARIH1, NUP35, UXS1, FOXK1, PARP6, ARHGAP33, RAI14, NFYC, ZFHX4, FBXO22, PARP11, HOXD13, ARHGAP29, ARID3A, RDX, JUNB, PRDX1, MRPL47, TUBA1A, MAPK1IP1L, EXOSC5, CBX4, TEX9, NPTX1, TNIK, DNAJB12, PSMA4, LPCAT2, IMPACT, RPS6KB2, EPHX4, GABARAPL1, MINK1, RPL36AL, PYROXD1, RBFOX3, NUP88, STYX, DNAJC7, RPL31, ATP6V0B, ATXN10, CYCS, EZH2, FAU, MID1, HMX2, DDX42, FOXH1, DUSP18, EXTL3, XRCC5, HMOX1, ARPC5, PLXNA3, COX7B, EXOC2, ESCO1, ARHGEF40, PSMA5, LARP7, TXLNG, TMX1, PSMD1, IDH1, ARPC1B, SIX5, CXCL16, HOXA9, TERF2, MAP3K5, DMXL1, RPL10, HMGA1, RNF220, MAPK8IP3, EXOC4, TASP1, DNAJC27, STARD13, HSBP1, ATP6V0E1, SURF1, DIS3L2, STX17, ATP6V1D, EHMT1, ACTR1A, KPTN, FBXL12, TP53RK, FAM199X, STARD3NL, FBXO42, ACADVL, PRPSAP1, DARS1, FBXO30, MAPKAPK5, BARX1, RNF25, SMARCA4, LNX2, DYNLL1, GFPT1, CTDSP1, GLRX2, TP53I11, FOXK2, BAG2, CCAR1, ARHGEF12, FARP1, FKBP14, LIX1L, TRIB3, PTPRG, STX7, HSPA1A, BBX, RFX5, RPS15, APTX, ARID1B, ATP6V1H, SMARCA1, UBA52, PSMB6, ANAPC7, TKT, RPS6KA6, HIF1AN, UXT, OXA1L, FBXO21, CAPZB, TP53, DNAJC3, HSPA13, KDELR3, DDX49, TMX4, PSMF1, NXPH4, RPL7, RPLP1, PPP2R5B, USP12, MAPKAPK3, PARVB, CDK2, RPL35, MAP2K3, NPRL3, ARHGEF17, RPS27A, CLPX, DLX6, POM121, CSNK2A1, PBXIP1, APOBEC3G, GCLM, RNF2, KARS1, OXCT1, ARHGAP42, ANXA11, SOX12, ARMC5, EXOC1, ACAT2, HOXA3, SNX10, EIF2S2, SMOX, DDX39A, ARF4, EMX1, DDIT3, PTPRF, MRPL34, PSME3, BMI1, RPL18, ARID4B, MARK4, LARS2, NQO1, ZCRB1, MEF2D, TXNDC9, HARS1, SIX3, SESN2, CREB3L4, ARMC1, FDXR, XPA, MRPL28, DDX17, SARS2, MRPL35, ARL5A, MTOR, SNX14, LPCAT1, STX10, ANAPC16, YBX1, STX4, BAG1, DDX23, ARFRP1, MRPS22, MRPL10, CREB1, MID1IP1, BCL2A1, FBXW5, RPS4X, NUP85, DHX29, PRPSAP2, ARSA, ANXA7, ANAPC13, DHX37, SNX21, TMED1, RPL21, PSMD8, RPL13, ZFHX3, CEBPB, ARFGAP2, TXNIP, BEX2, ARPC5L, DDX28, MAPK9, TXNDC16, IRX5, MRPL13, PARP8, ZNFX1, TBXA2R, EXO1, SIGMAR1, ITPR3, SNRPA1, FBXO6, RFX2, CARD8, ARAP2, FOXG1, CXADR, PARD6A, DNAJC24, PSMD2, KAT5, TEX264, PSMC3IP, LRPPRC, PXK, RANBP2, RARA, MARCKSL1, RPL34, PDHX, FOXP1, DDX18, HEXIM1, RPS6KA2, MRPL54, DDX21, E2F1, USP19, DCTN3, TACO1, RPS18, CDC27, DDX31, MRPL24, FARSB, PLXNA1, COX19, MOV10, FJX1, IRX3, HOXD10, EEF1A1, PSMB3, EIF2S1, ARFGAP3, PGRMC1, FOS, TLX1, UFSP1, ARHGEF10L, SH3BP4, MRPS18A, PARD6G, EIF2S3, XPO6, TBX2, ARHGDIA, MARCKS, DDX3X, PHB2, HOXA1, MARVELD3, PTGES3, MRPL27, RPS23, TXNDC11, MLST8, MRPS31, HOXD9, NCOA6, CDC26, PANX2, NFYB, HEXB, ARHGEF2, SETX, PREB, CBX1, EXTL2, EGFLAM, LIMD1
Column: mmc2.xlsx-Annotation-MyList

Genes (1246): DNAJC21, EXT1, RPS6KB2, MAP2K6, TUBB6, DUSP11, HSPH1, MXRA7, KAT5, ATF4, PPARD, RPA3, DCTN6, SUOX, MRPS35, PYROXD1, FXR2, FBXO42, MRPS30, DDX24, DHX36, TXNRD1, FAM199X, MARCKS, PEX6, DTX2, FARSB, SMARCD1, STARD7, MARVELD3, UBN1, RPL7A, ACAT2, FBXO11, NUP210, KARS1, STARD3NL, LARP7, CUL2, CHAC1, MAPK7, STIP1, CCNE2, FBXO44, MED17, PSMA4, PSMD13, HERPUD1, RBBP7, TARS2, NXN, RPS6KA3, TUBA1A, PSMA7, DNAJC7, FKBP4, RFX2, ARHGEF7, PDXDC1, PGD, CARD10, SOX21, DDX27, CDKN2D, GLRX3, XRCC2, CDK2AP2, VCP, HSBP1L1, CDKN1A, PAX9, RPL18, FBXO6, LPAR2, YBX1, PARP8, ADD1, DNAJB6, NKX2-5, DTX3, ARMC7, FOSL1, BMI1, ARFGAP3, REXO4, TOX4, CBX4, MIOS, ZCRB1, NFYB, ATF3, MRPS11, SNX4, HEATR6, ZFHX3, HEXB, CTDSP2, NUP153, CBX5, CARHSP1, WTIP, PTPRM, NCOA1, FBXL15, RPSA, DDX60, FOXP4, GAR1, FBXL17, ARHGAP44, PPP1R15A, TEX264, ZNFX1, TMX3, IL6R, TUBB, BAG3, USP11, APOBEC3G, PBX3, TLN1, MRPL40, PEX10, RPL36, COX17, LCAT, XPA, SNX17, TEX9, SMARCA2, ARL4C, MRPL37, PARP6, DARS1, XBP1, SNX24, EME1, MXD4, SIN3B, FBXO38, BFAR, WDR59, ARID3A, RPL30, RPL32, LARP1, TERF2, NUP188, FBXO41, DCP2, PRELID1, PSME2, NCOA2, PAX6, INHBB, COX7A2L, LHX2, FBXL18, HIF1AN, DDX11, PSMD3, DHX40, ARHGAP8, NPTX1, RPL15, TP53RK, MRPS2, VEGFC, PSMF1, RPL36AL, SNX6, GFPT1, HOXD13, PTPRS, NPLOC4, ID1, BAG1, PARG, LARS2, PARVB, HSPA8, DYNLL2, CHID1, RNF2, HLA-DRB1, PARD6G, ARL5A, XPO7, FOXP1, ARL1, HMGA1, TUBB2B, DDX41, MYCBP2, CDC23, TP53BP1, CUL3, XPO4, TARS1, DDX39A, TP53, CXXC5, TXNDC15, ANAPC16, PSMD4, RPL12, SEC13, UXS1, DHX29, RPL35A, UBE2E1, GPX8, KLHDC3, DUSP1, FBXO9, SMARCD3, NUDT2, NUP155, XRCC1, ARHGAP22, ATP6V1G1, TNIK, UBXN7, NUP85, JARID2, CTDSP1, MRPS28, SART3, KDELR3, STX7, FBXO25, LOXL1, MAPK1IP1L, RELA, CCNE1, STX17, HOXA1, TP53I11, NUP214, MARVELD1, LNX2, DDX42, TBX1, RBX1, MAPK12, XYLB, PARP2, MDM2, MRPS18B, TSNARE1, RPS6, GPX3, SCARB2, MRPL13, IFNAR1, EIF2AK1, SMARCC1, OXCT1, CBX3, EXO1, H1-10, STX12, TP53I3, PSMD8, FXYD5, MRPL24, HOXB2, ARPC5L, SARS2, DEXI, PSMC4, ATF2, PPP2R5B, TBL1XR1, IARS1, ARV1, BEX1, HSBP1, RNF207, NPRL3, HEATR3, ZYX, SUZ12, PRDX3, HOXA9, DIS3L2, TARBP2, CYBA, PSMD14, RPL37A, XPC, TXLNG, PSMB4, RPS3A, RPS26, TNRC6B, KHSRP, FOS, PAXIP1, NCOA6, CDKN2A, ANXA2, ARHGAP17, MARK4, MRPS26, MID1IP1, MRPS25, GARS1, CDK20, MAPK8IP3, COX5A, MAFK, PRKAR2A, NID1, NUP35, APTX, ARHGEF37, SHOX2, RPLP2, TXNL1, MRPL55, UBXN1, CARD9, TXNDC17, STX11, DUSP10, SRPRB, MDM4, UBE2C, NUP205, RPS5, NUP107, DNAJB14, FBXO21, EP400, SKP1, RPL34, SIN3A, ARHGAP39, MRPL49, RARS1, SOX15, PXDN, COX7C, ARL10, RPL27, ARPC5, MAP2K3, CREB3L4, TXN, DHX34, DDX6, BBX, RPS4X, MAPK9, MED13L, RPL31, CITED2, TSPYL2, MRPS16, PDHX, PBXIP1, PRKAA2, PIGX, IMPACT, PPOX, PSMD6, CXCL16, DCXR, EXT2, TARBP1, SNX14, EIF2S3, DHX30, ODAD2, ARL8B, RPS15, LARS1, GABARAPL1, RPS9, RPL21, WARS1, AXIN2, CLPX, ASXL1, ATP6V1B2, DDX28, ANXA7, MRPL36, LYAR, HSPA13, ZFHX2, GART, EZH2, JUN, FBXO30, NUP88, YWHAE, RPL35, ARHGDIA, ARHGEF40, RPL23A, STARD13, ACTR10, MAPKAPK5, EXOC2, DDX18, MRPS18C, PREB, MRPL19, RNF220, RPL18A, RPL41, MRPS14, MLXIP, ANXA11, RAI1, RARA, LBX2, FOXH1, ARPC1B, GSTP1, SART1, CAPZB, CUL1, FBXO28, RPL3, MCAT, ARPC2, E2F1, ARRB2, MED15, ZXDC, RNF214, ARL6IP6, RPLP1, SOX5, RBBP4, EMX1, RPL4, ALOX12B, FAU, SOX4, TERF1, ATP6V0E2, MAGIX, MED12L, BRIX1, MLX, TFDP2, ATF6, HOXA3, ARHGAP20, PSMD5, COX5B, DHX16, DIXDC1, PARP3, RPL11, ATP6V1C2, ANXA3, MBTPS1, PSMB3, FOXK2, EXOG, COX6C, TBX2, MAPKAPK3, NPRL2, XTBD1, RPS3, RPL5, PARP1, DDX54, FOXRED1, GLRX2, ESCO1, ARMC6, RPS2, SCARB1, PSMD2, CX3CL1, XRCC6, RPL7, PSMD11, CAPZA1, COX7B, LAMTOR2, PEX14, BEX2, RPL38, SERP1, NQO1, RPL7L1, UBA52, PARD6A, MRPS31, ARHGEF2, YME1L1, HDAC3, STXBP5, LARP1B, LASP1, UBE2D1, DUSP18, BARX1, PSMD1, MOXD1, MRPL27, ARHGEF16, XPO6, USP10, ACADVL, SH3BP4, ARFIP1, MTOR, CARS2, ITFG2, RARS2, GPX1, NFYA, HEXIM2, STOML2, PANX1, ACD, SFXN4, PGRMC1, RPS25, EHMT2, ETS2, RPL28, PSMB1, MED11, G6PD, GXYLT1, USP12, NCOR2, GABARAPL2, RPL10, MSX2, MED14, BTRC, EIF2AK4, RPLP0, ACTR1A, DCTN5, RPL10A, ARSA, PEX26, DDX23, DNAJC2, RPTOR, TARS3, DNAJA1, TXNDC9, CHD9, HDGF, ARHGAP23, SIX1, CARD11, CBX6, BCL2L1, BARX2, DHX37, EXOSC5, EED, ANXA5, RPS6KA2, SNX22, EXOC5, MTX3, MAX, OXNAD1, PDXK, CCNA2, FARP1, CANX, CAMK2D, MRPL28, RB1, AKT3, CRTC3, DNAJC27, FBXO46, PRKAR1A, AARS1, FBXO22, PSMB2, FARP2, SYVN1, RPL14, TFDP1, RANBP2, CAMK2B, TXNDC16, GRB10, EGLN1, DYNLL1, ARID3B, SNX9, TASP1, DDX1, ARL6IP5, FARS2, UBXN4, MRPS34, GCAT, MRPS18A, PSMB7, LRPPRC, STX3, VEGFB, ATXN7L3B, MRPL46, EDARADD, DDX21, RPS6KA6, SP1, HDAC6, TPRN, ART5, CLOCK, ATXN10, OXA1L, PRPSAP1, ARAP1, FOXJ2, MRPL4, ARMC5, TMED10, XPNPEP1, TALDO1, RNF26, POM121C, RPS6KA1, RAI14, ANAPC4, MRPS22, CSNK2A1, LARP4, LARP4B, USP14, HHEX, RPL37, DMXL1, CEBPB, RALBP1, NOX5, BACH1, TRIB3, ATP6V0B, FUNDC1, MRPL42, PSME3, ARL15, RPL24, MID1, SMARCAD1, MRPL35, PLXNA3, SLC46A1, PARVA, HSP90AA1, CREB3, DCTN3, ITPR3, FOXRED2, ARHGEF38, MED13, CDK2, BCL2A1, MAPKAPK2, USP1, FBXW4, SFXN1, BLVRB, PODXL, RPL26L1, STARD3, ARFIP2, AAAS, DNAJC3, DDX52, BCAT2, ARRB1, PCYOX1, PSMC2, ATRN, RALB, SNRPA1, MRPS33, RPL13, CDK2AP1, ARG2, DDX46, TUBB2A, RPA2, EGFLAM, ARID1A, RFXANK, TNRC6A, MRPL10, HSPA5, DHX58, ARRDC4, CREBBP, MRPL39, CRTC1, MAP2K4, DLX6, FNIP2, CALR, SNX12, COX6B1, RRAGA, MAPK13, PDIA6, APOA1, ANAPC13, PSMA5, RPL29, TMX4, DHX15, PRKAR2B, HMGA2, MRPL17, DYNC1LI1, RPS19, EXTL2, EXOSC8, STX18, COX7A2, TIPARP, ACOXL, NFYC, NPTXR, EXOSC1, PSMC3IP, PRKAR1B, TPRKB, MXI1, TXNRD2, TAX1BP3, TACO1, RPGR, FXR1, NOTCH1, IL6ST, SZT2, LPCAT1, SNX33, SEC31A, STX2, ACOX3, GSR, EPRS1, ATP6V1D, MED1, CREB1, MRPL48, NARF, DDX49, DUSP14, NRXN2, PSMC1, TERF2IP, TUBA1B, SSX2IP, IDH1, MAPK1, MRPL9, ZFHX4, TP53BP2, EXOC1, ARL16, MRPL47, PTPRA, NUP133, CUX1, NUP50, ARID4B, UFSP1, EIF2S2, MRPL54, SMOX, ADAR, PARP11, PHC3, CDKN2B, NUP93, ST13, MRPS27, P4HB, ACOX1, ACAT1, CARD8, ARHGEF10L, NPAS2, SIX3, ATP6V1C1, MAP4K4, SNX21, RPL39L, EXOSC9, XPO5, XPR1, MRPL33, ARHGEF5, STX8, DDX17, MEGF8, FKBP5, DDX5, MED18, DYNC1I2, LIX1L, RBFOX3, TKT, ZHX3, DAXX, ANAPC7, SARNP, ATP6V0E1, PEX2, HOXA11, YARS1, DIS3L, FOXG1, PANX2, HSPA4, PXK, PTGES3, CXorf38, RPS18, PITX1, NUDT22, IGFBP7, HM13, FOSB, NR3C1, LMNA, DHX8, PARP9, MRPS15, ARMC10, CABIN1, NXPH4, CEBPG, MRPS5, HSPA14, FOXA1, HSP90B1, MXD3, TXNDC11, CAPZA2, ARCN1, PGRMC2, FZR1, ATP6V1H, PEX16, ITPR1, RPL27A, ATP6V1E1, MAP1LC3B, RPS12, MEF2D, DNAJC24, ARMC1, FJX1, MEX3B, FBXL12, EXOC4, GGCX, RPS6KL1, BAG5, BCL2L13, EPHX1, BASP1, MRPL18, DYNLRB1, ANAPC11, EPHX2, WARS2, NUP37, ARHGEF17, CTXN1, RPS6KA4, PSMB6, PTPRF, UBOX5, PSME4, HARS1, NXT2, SAR1A, RBMX2, FOXK1, TP53INP1, PSMC6, SNX30, ARIH2, DHX38, EDEM1, RPS16, TMED1, PLXNB1, NCOR1, RPA1, GPX4, COX19, KEAP1, ARF6, MBTPS2, FBXW9, STAT3, RPS21, AKT2, SMNDC1, MRPS7, CSNK2A2, MAPK14, RPL8, HOXC4, XPNPEP3, SNX5, DYNC1I1, CARM1, UBE2D3, LOXL3, UBXN8, FOXO3, MARCKSL1, EIF1AX, JUND, PKNOX1, RUNX1, BEX4, DYNC1H1, SNX7, ARFGAP2, SOX11, ARL4D, DDX55, APEX2, RORA, ARIH1, FOXB1, RNF208, IARS2, DIS3, CDC27, PHB2, TPX2, SETX, APEX1, ANAPC5, RPS15A, ARF1, POM121, EID1, EXOC7, XRCC5, REXO2, AARS2, JUNB, FBXW5, IRX3, FBXW11, FBXL2, PHAX, CCAR1, ATR, CFLAR, CBX1, PDGFA, IRX6, XRCC3, RPS20, MRPS12, ATMIN, RPL23, SIX5, RNF24, EHMT1, SSR1, SOD1, SMARCB1, ARHGEF12, NUP98, COX10, RAE1, ARFGAP1, FAR1, GLRX5, RPL9, HMOX2, BAG2, MRPS23, RPS23, WFS1, BCL2L12, FBXO32, TAX1BP1, DNAJB12, HSP90AB1, E2F3, EXOSC2, ANAPC2, TMX1, FBXW7, SNX32, SHARPIN, RRAGD, DCTPP1, RNF20, MRPL15, MRPL21, STX10, EXTL3, MRPL32, EXOSC6, HSPA1A, PARP12, EPHB2, POT1, SNX11, HEATR5B, PHC1, CALB2, EXOC6, CBX7, ANXA4, UBXN6, CYCS, SURF1, FOXP3, ANXA6, XPO1, CXXC1, EP300, SNX1, PRPSAP2, FDXR, GCLC, DDIT3, PSMD12, PTPRG, BAG4, RUNDC1, PLXNB2, ARL2BP, GCLM, HPGD, SMARCA4, RUNX2, ARFGEF1, SARM1, UBB, RPS27, TLX1, MRPL34, NUDT21, ARAP2, MRPL52, RPS24, DDX31, RPS27L, SNX10, RPS11, TPR, DDX19A, TBXA2R, UBC, ATXN7L3, ARHGAP27, MRPL3, PSMC3, ARHGAP11A, ATP6V1F, DDX3X, MRPL51, ATXN2L, RPS27A, EXOSC4, ARL3, HMX1, HOXB3, ARHGEF4, RNF217, STYX, RBMX, HOXD9, RPS14, TMSB4X, RHEBL1, PRDX4, PBX1, FKBP14, PSMC5, MINK1, STXBP6, EEF1A1, DCTN2, PEX12, UBE2S, RPL6, CXADR, TXNL4A, HSF1, GSK3B, NARS1, ARMC8, DYNC1LI2, SAR1B, PSMB5, CDK4, MARK1, STX4, PPARA, RFX5, MRPL11, MRPL14, ARID2, PSMD7, ARMCX3, RPL39, MED19, DARS2, ARID5A, RPS28, XRRA1, PSMA3, TXNIP, HEXIM1, FOXM1, EIF2S1, EPHX4, DHX9, ARFRP1, SNX19, RPS29, RDX, USP19, SQSTM1, DYNLT4, MRPS21, NXF1, MOV10, MEGF9, MRPS10, FBXO3, MLST8, RPS13, QSOX2, ATRX, CDC26, XPOT, RPL19, EXOC3, LARP6, SMARCD2, MAP3K5, HYOU1, SIGMAR1, AXIN1, SOX12, USP9X, IRX5, URB1, RXRA, TXN2, DUSP16, FOXO4, ARSG, ARPP19, LPCAT2, PRDX6, ARHGAP33, MAPK8, ARMC9, LIMD1, NFX1, COX11, PRPS2, MED10, HEATR1, PRDX1, SESN2, YARS2, SERF2, MRPL43, MAPK8IP2, GSK3A, FBXO10, SMARCA5, P2RX4, SMARCA1, MARS1, RPS8, ARL8A, DNAJA2, TPRA1, DDX51, COX4I1, ATRIP, UXT, HMOX1, ARID1B, ARL5B, AP1AR, WWOX, NR1D1, HAX1, RPS19BP1, DCTN4, SCO1, PLXNA1, MAP2K7, KPTN, PLXDC2, RNF216, FOSL2, EXD2, ARHGAP29, PARK7, EXOSC10, ARF4, SARS1, FBXW2, HOXA7, TUBA1C, MUL1, DDX56, ME1, PSME1, FOXE1, AKT1, ARHGAP35, OBI1, UBE2D2, BLVRA, FDX1, ARHGAP42, HMX2, ARHGAP5, HOXD10, RNF25
Column: mmc2.xlsx-Annotation-Gene_Symbol

Genes (49): CLEC1B, CHD9, EIF2S2, MAFK, NRIP1, ATF2, NR1D1, RAI1, BMAL1, EIF2AK1, SLC46A1, SIRT1, CRTC3, NPAS2, APOA1, EP300, CREB1, CRTC1, TGS1, BACH1, APOB, EIF2S1, YME1L1, HBA1, HDAC3, TBL1XR1, PPARGC1A, NFE2L2, MEF2D, RORA, NCOA1, MEF2C, XPO1, TLR4, PHB2, CRTC2, NCOA2, HELZ2, EIF2S3, LY96, HMOX1, CLOCK, CREBBP, NCOA6, DELE1, NCOR1, PGRMC2, HBB, STOML2
Column: mmc3.pdf-2-OMA1

Genes (44): AAAS, NUP133, NUP188, NUP35, NUP153, NUP62, NUP107, NUP37, NUP205, POM121, NDC1, HSPH1, ATM, POM121C, MAPK1, BAG1, RANBP2, NUP98, GSK3B, NUP58, NUP88, MAPK3, NUP93, BAG5, NUP214, BAG4, BAG3, ST13, RAE1, NUP160, MAPKAPK2, RPS19BP1, ATR, NUP43, BAG2, NUP42, SEC13, NUP50, SEH1L, NUP155, NUP210, NUP85, NUP54, TPR
Column: mmc3.pdf-2-HSPA4

Genes (49): WIPF1, AMER1, PSMB1, DPP3, SQSTM1, SKP1, CDKN2A, PRKCD, MUL1, ABCF2, PSMA7, SKP2, AKT3, PSMD7, CSNK2A1, CSNK2B, MAFG, AKT1, SESN2, PSMD5, RPS27A, PSMB10, SH3BP4, ABCC1, CUL1, ABCG2, UFD1, MAP1LC3B, CUL3, RBX1, CDKN1A, SESN1, UBA52, BRCA1, UBC, PSMB2, PSMD6, PSMD8, CSNK2A2, PALB2, FBXL17, ABCC3, KEAP1, EIF2AK3, TRIM21, UBB, NPLOC4, PSMD4, AKT2
Column: mmc3.pdf-2-PSMB3

Genes (48): CYCS, MT-CO1, AQP8, GPX8, ALB, NCOR2, COX7C, NUDT2, SURF1, COX6A1, SOD2, PTK6, ERO1A, GPX7, NOX4, COX7B, GPX3, SIN3B, COX5A, LRPPRC, TXN2, COX18, PRDX3, STAT3, COX19, STAP2, MT-CO3, COX7A2L, SCO1, COX6C, FABP1, TACO1, ATOX1, COXFA4, COX5B, SCO2, BLVRA, NOX5, P4HB, ATP7A, MT-CO2, BLVRB, SIN3A, PRDX6, COX8A, TXNRD2, COX6B1, COX4I1
Column: mmc3.pdf-2-GSTP1

Genes (49): ID1, ETS1, AGO1, HIRA, H1-5, HMGA2, HMGA1, MDM2, H1-0, CDKN2A, AGO4, LMNB1, ETS2, CABIN1, AGO3, E2F1, TNRC6C, ASF1A, TNRC6B, TFDP2, CDKN2C, ANAPC5, FZR1, MDM4, ERF, CDC16, H2AC18, H1-4, MOV10, H1-3, CDK6, CDC26, CDKN2D, E2F2, E2F3, CDKN2B, CEBPB, RB1, UBN1, TFDP1, H2AC14, H1-2, TNRC6A, ANAPC4, CDK4, H4C1, ANAPC1, H1-1, UBE2E1
Column: mmc3.pdf-2-H2AC4

Genes (48): TUBA1C, DYNC1H1, DNAJA4, STIP1, TUBA3E, TUBA1B, DYNLL2, RBBP7, DNAJA2, TUBB3, PHC3, ACTR10, PHC2, TUBB1, TUBA1A, AR, CBX2, NR3C1, PGR, RING1, DYNLL1, MAP3K5, TUBB2A, TUBA8, TUBB8, DYNC1LI2, TUBA3C, TUBAL3, PHC1, DCTN6, DYNC1LI1, TUBA4B, DCTN4, DNAJA1, TUBA4A, CBX4, TUBB8B, DCTN5, CBX6, RBBP4, TUBB4B, TUBB6, DYNC1I1, CBX8, TUBB4A, TUBB2B, DYNC1I2, NR3C2
Column: mmc3.pdf-2-RNF2

Genes (48): DNAJB11, EXTL2, PREB, PPP2R5B, PDIA6, ACADVL, DDX11, CALR, CUL7, PLA2G4B, SHC1, SEC31A, ELOC, TSPYL2, ZBTB17, LMNA, WIPI1, FKBP14, ARFGAP1, SRPRB, EGLN1, GSK3A, DNAJB9, ELOB, EXTL3, SERP1, GFPT1, TATDN2, MYDGF, VHL, GOSR2, CXXC1, PDIA5, HSP90B1, HYOU1, HDGF, CUL2, EDEM1, EGLN3, KLHDC3, DNAJC3, SYVN1, EXTL1, KDELR3, WFS1, CTDSP2, SULT1A3, SSR1
Column: mmc3.pdf-2-SRPRA

Genes (49): RPS27L, RPL7, RPS24, RPL36A, RPL39L, RPS3, RPS3A, RPL4, RPL7A, RPL38, RPL34, RPLP1, RPL9, RPL37, RPL31, RPL36, RPL36AL, RPLP0, RPL39, RPS21, RPS15A, RPLP2, RPS25, RPL37A, RPL41, RPL10A, RPS18, RPS4X, RPS5, RPL6, RPS4Y2, RPS28, RPS2, RPS27, RPS26, RPL5, RPS20, RPL8, RPL35A, RPL30, RPS19, RPS4Y1, RPS6, RPS23, RPS7, FAU, RPL32, RPS29, RPL35
Column: mmc3.pdf-2-RPL11

Genes (48): CAMK2D, HSPB8, HSPA8, DNAJB6, HSPA6, HSPA1B, CRYAB, CAMK2A, CARM1, FKBP4, RPA2, HSPA1A, PPARA, DNAJB1, RXRA, HIKESHI, HSPA12A, HSPA1L, HSF1, MTOR, MLST8, FNIP2, HSPA4L, RPTOR, VCP, CAMK2G, HSP90AA1, DNAJC2, PTGES3, CCAR2, HSPA5, HSPA13, HSP90AB1, RPA3, TBL1X, YWHAE, HSPA14, MED1, AKT1S1, HSBP1, CAMK2B, HSPA12B, DNAJC7, EEF1A1, RPA1, HDAC6, HSPA2, LAMTOR3
Column: mmc3.pdf-3-SMARCD3

Genes (47): PSMD2, PSMC3, RPS19BP1, NUP107, PSMD12, PSMA1, PSMB11, PSMB8, PSMA2, PSMD11, PSME2, PSMC4, PSMC2, MAPK1, PSME3, PSMF1, PSMB9, PSME1, PSMA5, PSMB4, PSMA6, PSMB6, NUP160, GSK3B, NUP37, PSMC6, PSMC1, PSMD10, SEM1, PSMB7, PSMA3, PSMC5, PSMD1, HSPA4, SAMTOR, PSMA4, PSMB5, SEH1L, MAPK3, NUP98, PSMA8, PSMD13, NUP43, PSMD14, PSMD9, PSME4, LAMTOR4
Column: mmc3.pdf-3-PSMD3

Genes (47): TXN, PRDX1, RELA, G6PD, PRKCI, CYBA, SP1, SLC38A9, IDH1, SLC7A11, PGD, MYC, ME1, RRAGC, CCL2, PDGFA, CYBB, GPX1, EGF, CCS, BCL2, NQO1, GPX2, BCL2L1, SRXN1, GCLM, TKT, NCF4, TXNRD1, PRKAA2, NCF1, SOD1, TALDO1, GPX6, PRDX2, CAT, SOD3, BTRC, NOTCH1, NCF2, GSTA1, AREG, NFKB1, GSR, GSTA3, GCLC, PRDX6
Column: mmc3.pdf-3-ATF4

Genes (48): H2BC14, H2BC21, CCNE1, RHEB, POT1, TXNIP, TINF2, H2BC9, NBN, H2BC12L, CDK2, H2AX, CDKN1B, H2AZ2, H2AC7, EP400, HM13, TERF2, H2BC17, H2BC26, HMOX2, H2AC20, NLRP3, H2BC1, H2BC3, COX11, CCNA2, KAT5, CCNE2, TERF1, H2BC13, H2AJ, H2BC4, H2BC15, CCNA1, ACD, MRE11, RRAGD, COX20, TERF2IP, H3-4, H2BC5, H2BC11, TP53, COX16, H2AB1, H2BC12, RAD50
Column: mmc3.pdf-3-COX14

Genes (47): MINK1, TNIK, EHMT1, ANAPC11, EZH2, MAP4K4, CXCL8, EED, H3C15, JUN, H3C8, ANAPC2, ANAPC15, RPS6KA2, UBE2D1, BMI1, MAP2K6, H3-3A, IGFBP7, MAPK9, MAPK14, VENTX, RRAGA, MAP2K3, KDM6B, ANAPC16, MAPKAPK3, IFNB1, MAPKAPK5, CDC27, RPS6KA1, IL6, ANAPC7, MAPK10, UBE2S, SUZ12, MAPK11, MAPK7, ANAPC10, IL1A, RPS6KA3, FOS, MAPK8, MAP2K7, CDC23, EHMT2, MAP2K4
Column: mmc3.pdf-3-UBE2C

Genes (47): TLN1, FKBP5, ADD1, CAPZA1, EXOSC3, CAPZA2, CREB3L4, CEBPG, KHSRP, EXOSC2, CREB3L2, IGFBP1, CAPZB, ATF6B, DCTN2, EXOSC6, NFYB, CREB3L3, CREB3, EXOSC7, CREBRF, MBTPS1, CREB3L1, PARN, ATF3, HERPUD1, CAPZA3, EXOSC8, NFYC, DCTN3, EXOSC9, ASNS, EXOSC5, ERN1, XBP1, DCP2, EXOSC4, EXOSC1, DIS3, RRAGB, DCTN1, MBTPS2, DDIT3, ATF6, DCSTAMP, YIF1A, NFYA
Column: mmc3.pdf-3-ACTR1A

Genes (46): RPL18, FLCN, RPL17, RPL10, RPL23, RPL28, RPL19, RPL22, GRB10, UBE2D3, TRIB3, RPL23A, RPL14, VEGFA, RPL3, RPL26L1, RPL21, HIF3A, UBE2D2, GCN1, RPL10L, RPL3L, RPL27A, RPL13A, AJUBA, RPL13, EGLN2, RPL24, RPL22L1, CITED2, RPL27, EPO, PPP1R15A, CA9, LIMD1, RPL15, ATF5, ARNT, CHAC1, RPL18A, HIGD1A, HIF1A, RPL26, HIF1AN, EPAS1, RPL29
Column: mmc3.pdf-3-WTIP

Genes (47): IMPACT, ATP6V0E1, ATP6V1E1, ATP6V1B1, ATP6V1G3, LAMTOR5, RPS10, DEPDC5, RPS11, SZT2, ATP6V1F, EIF2AK4, WDR59, FNIP1, RPS15, ATP6V1C1, ATP6V1G2, CASTOR1, ATP6V0B, KPTN, RPS13, RPS12, WDR24, MIOS, LAMTOR1, RPSA, ATP6V0C, ATP6V1B2, RPS14, RPS9, TCIRG1, ATP6V0E2, ITFG2, SEH1L, NPRL3, ATP6V1C2, ATP6V1E2, ATP6V1D, CASTOR2, ATP6V1A, ATP6V1H, RPS8, RPS16, KICS2, ATP6V0D2, NPRL2, ATP6V1G1
Column: mmc3.pdf-3-RPS17

Paper: PMC11915162
